Paper: PMC8429682
Source: Rummagene, which extracts columns of genes from supplementary tables. Genes are given as human symbols even where the study used another organism, and not in the table's order.

Column: 41598_2021_Article_97493.nxml--Target
Caption: CD11bCD45CD64MHC-IICCR2Ly6CCD14CX3CL1CX3CR1TNFαGAPDH
Genes (7): CCR2, CD14, CX3CL1, CX3CR1, FCGR1A, GAPDH, PTPRC
